Gene lists read by software from the paper's tables and supplementary files (Rummagene). Names were converted to human gene symbols, whatever the organism studied; row order is not kept.

Genes (6): CARD11, OTULIN, PTEN, RBCK1, RNF31, SHARPIN
Column: 12964_2023_Article_1239.nxml--Gene
Caption: recent advances in the role of linear ubiquitination in different types of cancers (Table **2**)  Mechanisms underlying the role of linear ubiquitination in cancerHOIPCARD11Epsin1/2SHARPINHOIL-1PTENOTULIN

Paper: PMC10685518
